Paper: PMC6534380
Gene lists read by software from the paper's tables and supplementary files (Rummagene). Names were converted to human gene symbols, whatever the organism studied; row order is not kept.

Column: elife-44080-fig1-data2.xlsx-Sheet1-gene; elife-44080-fig3-data1.xlsx-Sheet1-gene
Caption: the four included subcategories; GWAS-nominated genes, erythroid genes, essential genes, and negative control genes (**Figure 1—source data 2**)  Table containing annotations and information for all hairpins, as well as shRNA counts for each time point and replicate
Genes (410): ABCF1 ABO ACAD10 ACADS ACD ACOXL ACSBG1 ACTL6B AIP AK3 AKAP10 AKIP1 ALAS2 ALDH1A2 ALOX5 AMH ANK1 ANKRD27 ANXA5 AP3D1 APRT AQP9 ARCN1 ARHGAP27 ARHGEF17 ARK2C ARK2N ARL17A ARL5C ASB16 ASCL3 ATP1B3 ATP2B4 ATP5F1A ATP5PO ATR ATXN1 ATXN2 ATXN7L3 BAG5 BBS7 BCL11A BCL2L11 BLTP2 BMP7 BMP8A BPIFC BRAP BYSL C11orf16 C16orf86 C6orf118 CABP1 CABP2 CABP4 CACNA1C CACNB1 CALR CARMIL2 CARNS1 CBFA2T3 CCDC116 CCDC27 CCNA2 CCND2 CCND3 CD164 CDAN1 CDC27 CDK12 CDK2AP2 CDT1 CENPT CEP104 CEP89 CHAF1A CHRNB3 CHURC1 CIMAP1B CIMIP4 CITED2 CKB CLCF1 CMPK1 COA8 CORO1B COX5A CRABP1 CRHR1 CSF2RB CTCF CTRL DAND5 DDC DDX28 DENND2B DENND4A DFFB DHRS13 DNAH17 DNAJA4 DNASE2 DONSON DOT1L DPEP2 DPEP3 DPP8 DSTYK DUS2 EDC4 EIF2S2 EIF5 EIF5B ENKD1 EPO EPOR ERAL1 ERBB2 ESRP2 EXOSC9 FAM168A FAM219B FAM222B FARSA FBXL20 FBXO22 FBXO24 FBXO7 FGF23 FIGNL1 FLOT2 FNTB FRS3 FSD1 GADD45GIP1 GALNS GATA1 GBGT1 GCDH GFOD2 GIGYF1 GK5 GMPR GNB2 GOSR2 GOT1 GPR152 GPX2 GPX5 GPX6 GRK7 GRN GSTP1 HAUS1 HBS1L HDAC5 HDGFL2 HEYL HFE HK1 IGDCC3 IGDCC4 IKZF1 IL2RB INTS14 IZUMO4 KANSL1 KCTD17 KIT KITLG KLC1 KLF1 LAX1 LCAT LIPC LRCH4 LRRC37A LRRC37A2 LRRC47 LYL1 MAPK1 MAPT MARK3 MAST1 MAX MED1 MED20 MED22 MKNK2 MLEC MOB3A MOSPD3 MPND MPST MRPS6 MTOR MVD MYB NCAPH2 NEK8 NEUROD2 NFATC3 NFIX NKAPL NKX2-3 NKX6-3 NR5A2 NRG4 NRIP3 NRN1L NSF NT5C1A NUAK2 NUDT19 NUTF2 OBP2B P2RY6 PABPC4 PACRG PARD6A PCOLCE PDE10A PDGFRA PDZK1IP1 PGBD1 PGC PGS1 PHETA1 PHF12 PIEZO1 PITPNM1 PLA2G15 PLEKHB1 PLEKHM1 PLS1 PLXDC1 PNMT POLD4 POM121L2 POP5 POP7 PPCDC PPIL2 PPP1CA PPP1R1B PRDX2 PRICKLE4 PRKAG2 PRKCE PRKN PRMT7 PROCA1 PRR3 PRSS16 PSKH1 PSMA1 PSMB10 PSMB2 PSMD1 PSTPIP2 PTPRC PTPRCAP QKI RAB11A RAB15 RAB34 RAD23A RAD9A RAE1 RALGDS RAN RANBP10 RASA2 RBM24 RBM38 RCL1 RELT RGS9BP RIMBP3C RNF166 RNF7 RPL19 RPL23A RPL27A RPL5 RPL7A RPP21 RPP25 RPS11 RPS15A RPS19 RPS4X RPS6KB2 RPS7 RPS9 RTBDN RTCB RUNDC3A SBF2 SCAMP5 SCGN SCO2 SCUBE2 SDF2 SDF2L1 SEC23B SF3A2 SH2B3 SH3GL1 SKIC8 SLC10A1 SLC12A4 SLC17A1 SLC17A2 SLC17A3 SLC17A4 SLC20A2 SLC24A1 SLC4A1 SLC51A SLC5A3 SLC7A6 SLC7A9 SMIM1 SMIM19 SMIM43 SMOC1 SNAI3 SNRPE SNU13 SOCS3 SPECC1 SPPL2C SPPL3 SPTA1 STAC2 STAP2 STARD3 STH STIL STKLD1 SURF1 SURF2 SURF4 SURF6 SYCE2 SYN3 TACR2 TAF8 TAL1 TBC1D10C TCAP TDRD12 TFDP2 TFEB TFR2 TFRC THAP11 THRB TIMP3 TLCD1 TMCC2 TMEM134 TMEM9B TMIGD2 TMPRSS6 TMTC3 TMUB2 TOMM6 TP73 TRAF4 TRAPPC2L TRIM38 TRIM39 TRIM58 TRMT61A TRPC3 TSNAXIP1 TSPAN15 TST TYMP UBE2L3 UBE2Q2 UBTF UBXN6 UNC119B USP49 VEGFA WNT3 WNT9B XRN1 YDJC ZAN ZBTB38 ZC3H11A ZDHHC19 ZFAND4 ZFPM1 ZKSCAN3 ZKSCAN4 ZKSCAN8 ZNF165 ZNF184 ZNF391 ZSCAN12 ZSCAN16 ZSCAN23 ZSCAN26 ZSCAN31 ZSCAN9
